Paper: PMC10897327
Gene lists read by software from the paper's tables and supplementary files (Rummagene). Names were converted to human gene symbols, whatever the organism studied; row order is not kept.

Column: 44318_2023_21_MOESM13_ESM.pdf-2-CDK3
Genes (6): CDK1, CDK10, CDKL2, CDKL4, CDKL5, CILK1

Column: 44318_2023_21_MOESM13_ESM.pdf-2-ICK
Genes (7): CDK1, CDK10, CDK2, CDKL1, MAPK9, MAPKAPK2, MAPKAPK3
